Paper: PMC8074310
Gene lists read by software from the paper's tables and supplementary files (Rummagene). Names were converted to human gene symbols, whatever the organism studied; row order is not kept.

Column: diagnostics-11-00733.nxml--Genomic_Alterations
Genes (5): ERBB3, MDM2, PIK3CA, ERBB2, ESR1
